Paper: PMC4641525 (part 1 of 2)
Source: Rummagene, which extracts columns of genes from supplementary tables. Genes are given as human symbols even where the study used another organism, and not in the table's order.

Column: NIHMS708320-supplement-Supplementary_Table_2.xlsx-MOLM14_Native_kinase_capture-Kinase
Caption: we disqualified as a cellular target of CA (Fig. 2c, Extended Data Fig. 2c,e-h, **Supplementary Table 2**)
Genes (134): AKT1 ARAF ATM ATR AURKB BRAF BTK CDK10 CDK11A CDK12 CDK14 CDK16 CDK2 CDK20 CDK4 CDK5 CDK6 CDK7 CDK9 CHEK1 CHEK2 CLK2 CLK3 CSK CSNK1A1 CSNK1G2 DGKH DGKQ EIF2AK2 EIF2AK3 EIF2AK4 ERN1 FER FES GCK GSK3A GSK3B HCK ILK IRAK1 IRAK3 IRAK4 ITPK1 KSR1 LATS1 LATS2 LYN MAP2K1 MAP2K2 MAP2K3 MAP2K4 MAP2K5 MAP2K6 MAP2K7 MAP3K1 MAP3K11 MAP3K2 MAP3K20 MAP3K21 MAP3K3 MAP3K4 MAP3K5 MAP3K6 MAP4K1 MAP4K5 MAPK9 MARK3 MARK4 MAST3 MASTL MATK MELK MLKL MST1 MTOR NEK1 NEK2 NEK3 NEK4 NEK7 NEK8 NEK9 NLK OSR1 PAK2 PAN3 PDK1 PI4K2A PI4K2B PI4KB PIK3C3 PIK3CB PIK3CD PIK3CG PIKFYVE PIP4K2A PIP4K2B PIP4K2C PKD2 PKN1 PKN2 PLK1 PNCK PRKDC PTK2 PTK2B RAF1 RIPK3 ROCK1 RPS6KB2 RPS6KC1 SGK3 SLK SMG1 SNRK SRPK1 STK10 STK11 STK24 STK26 STK3 STK32C STK38L SYK TAOK2 TBK1 TEC TLK1 TLK2 TNK2 TP53RK ULK1 ULK3 VRK2

Column: NIHMS708320-supplement-Supplementary_Table_2.xlsx-Recombinant_kinase_inhibition-Unnamed_2
Caption: we disqualified as a cellular target of CA (Fig. 2c, Extended Data Fig. 2c,e-h, **Supplementary Table 2**)
Genes (206): ABL2 AXL BLK BMPR1A BMX BRSK1 BTK CAMK1D CAMK2A CAMK2B CAMK2D CAMK4 CAMKK1 CAMKK2 CDC42BPA CDC42BPB CHEK1 CHEK2 CHUK CLK1 CLK2 CLK3 CLK4 CSK DAPK1 DAPK2 DAPK3 DCLK2 DDR2 DMPK DSTYK DYRK1A DYRK1B DYRK2 DYRK3 DYRK4 EEF2K EIF2AK1 EIF2AK2 EIF2AK3 EPHA1 EPHA2 EPHA3 EPHA4 EPHA5 EPHA7 EPHA8 EPHB1 EPHB2 EPHB3 EPHB4 ERBB2 ERBB4 FER FES FGR FRK FYN GRK2 GRK3 GRK4 GRK5 GRK6 GRK7 HASPIN HCK HIPK1 HIPK2 HIPK3 HIPK4 IKBKB IKBKE IRAK1 ITK JAK1 JAK2 JAK3 LCK LIMK1 LIMK2 LTK LYN MAP2K2 MAP3K1 MAP3K10 MAP3K11 MAP3K2 MAP3K20 MAP3K3 MAP3K5 MAP3K9 MAP4K2 MAP4K4 MAP4K5 MAPK1 MAPK10 MAPK15 MAPK3 MAPK8 MAPK9 MAPKAPK2 MAPKAPK3 MAPKAPK5 MARK1 MARK2 MARK3 MARK4 MATK MELK MERTK MINK1 MKNK1 MKNK2 MST1 MST1R MUSK MYLK MYLK2 MYLK3 NEK1 NEK11 NEK2 NEK3 NEK4 NEK6 NEK7 NEK9 NLK NUAK1 NUAK2 PAK1 PAK2 PAK3 PAK4 PAK5 PAK6 PASK PBK PDGFRB PDK1 PHKG1 PHKG2 PIM1 PIM2 PIM3 PKN2 PLK1 PLK2 PLK3 PLK4 PRKCA PRKCG PRKD2 PRKG1 PRKG2 PRKX PTK2B PTK6 RIPK2 ROCK1 ROCK2 ROS1 RPS6KA1 RPS6KA2 RPS6KA3 RPS6KA4 RPS6KA5 RPS6KA6 RPS6KB1 RPS6KB2 SGK1 SGK2 SGK3 SIK2 SLK SRMS SRPK1 SRPK2 SRPK3 STK16 STK17A STK24 STK25 STK26 STK3 STK33 STK39 TAOK2 TAOK3 TBK1 TEC TLK1 TLK2 TNK2 TSSK1B TSSK2 TTK TXK TYK2 TYRO3 VRK1 WEE1 WNK1 WNK2 WNK3 ZAP70

Column: NIHMS708320-supplement-Supplementary_Table_1.xlsx-SE_signatures-SE_gene_signatures
Caption: by each factor separately (Extended Data Fig. 1d-f). These SEs significantly overlapped (Fig. 1b,c, **Supplementary Table 1**)
Genes (288): ACTB ACTG1 ADAT3 ADGRL2 AFF1 AHRR AKT3 AMD1 AMZ1 ANP32A ANP32E ANXA2R ANXA4 ARHGAP4 ARHGDIB ARHGEF2 ARID1A ARID2 ATP23 ATP8B4 AUH AZIN1 AZU1 BAHCC1 BARX1 BCL11A BCL6 BCOR BHLHE40 BLM BMF BMI1 BRD2 BTBD19 BYSL CBX3 CCDC200 CCND2 CDC37 CDK6 CDKN1B CDKN2C CEBPA CELF2 CFLAR CHD7 CHI3L2 CIMAP1B CIRBP CITED2 CLIC1 CNOT6L CORO1A COX20 CPEB2 CPQ CRADD CRTC3 CTDSP1 CYP11A1 CYTH4 DACH1 DAD1 DAZAP2 DCTN4 DDIT3 DDIT4 DENND2D DENND4B DNAJB12 DRC8 DUSP10 DUSP6 E2F3 EEF1A1 EGR1 ELF1 ELF2 ENSA ERLIN1 ETV6 F3 FAM9C FARSA FASN FBLN1 FLNA FLRT1 FLT3 FOSL2 FOXP2 FTO GAPDH GDF15 GFI1 GNA15 GNG7 GPR183 GRAMD4 GRK2 GSE1 H1-2 H1-3 H2AC15 H2BC14 H2BC21 H2BC5 H3-3B H4C13 H4C2 H4C5 H4C8 H4C9 HBEGF HCFC1 HJV HLX HMX2 HNRNPF HNRNPH3 HNRNPL HNRNPU HOMER3 HSH2D ICOSLG ID2 IER2 IGF2BP2 IGF2BP3 IGLL5 INPP5D IQSEC1 IRF2BP2 IRX3 ITGAL JARID2 JMJD1C JUNB JUND KAZALD1 KCNQ5 KIF2C KLF16 KLF6 KLF9 KLHDC4 KLLN LAIR1 LAT2 LCP1 LDLR LMO2 LRTM2 LTB LY86 LYL1 LYST MAP1LC3B2 MAP3K1 MBP MCL1 MEF2C MEF2D MEIS1 MEIS2 MICAL2 MIDN MMP14 MNT MOB3A MRPL1 MS4A14 MS4A7 MUS81 MVB12B MYB MYC MYH9 MYL12A MYLIP MYO1G NAA15 NAA38 NABP1 NEU4 NFE2L2 NFKBIL1 NIBAN3 NID1 NLRP3 NR2F1 NRROS OAZ1 OSR2 PAN3 PARP16 PCDHGC5 PDLIM1 PFN1 PHF10 PLAU PLEKHO1 PLP2 PPCDC PPP1R10 PPP1R27 PRAG1 PRLH PRUNE2 PTMA PTPN7 QTGAL RAB40AL RAB8A RARA RASA3 RASSF2 RCSD1 REEP3 RESF1 RGCC RHOF RILPL2 RMI1 RNLS RPRD2 RPS18 RPS6KA1 RREB1 RUBCNL RUNX1 RUNX2 SATB1 SATB2 SCAF11 SDE2 SELPLG SEMA4A SENP6 SH3BGRL3 SIRT4 SKIDA1 SLC25A13 SLC39A10 SP9 SPN SPRY2 SREBF1 SRGN SSBP4 ST3GAL1 ST3GAL3 TAOK3 TARBP1 TBC1D5 TBCC TEX14 TGIF1 THSD7A TMEM107 TMSB4X TNFRSF1A TNRC18 TOB2 TPM4 TRERF1 TRIB1 TRIM8 TTYH3 TUBB TXN2 TYROBP UBASH3B USP31 USP4 WBP4 WNK1 XBP1 YWHAZ ZC3H12C ZC3H4 ZFP36 ZFP36L2 ZMIZ1 ZNF521 ZNF595 ZSCAN31 ZYX

Column: NIHMS708320-supplement-Supplementary_Table_1.xlsx-SE_signatures-Unnamed_1
Caption: by each factor separately (Extended Data Fig. 1d-f). These SEs significantly overlapped (Fig. 1b,c, **Supplementary Table 1**)
Genes (299): ACBD5 ACTA2 ACTB ACTG1 ADAM8 ADGRL2 ADIPOR2 AGA ALG5 AMD1 ANKRD13D ANP32A ANP32B ANP32E ANXA4 APOLD1 ARHGAP4 ARHGEF18 ARHGEF2 ARID1B ARID2 ARID3B ARRDC3 ARTN ATP23 ATP8B4 AUH AZIN1 BAHCC1 BARX1 BCL11A BCL2 BCL3 BCL6 BCOR BEX1 BHLHE40 BLM BMI1 BRD2 BRD7 BTG2 BTRC CALM1 CAPG CBX3 CBX4 CCND2 CD300LB CD70 CDK19 CDK6 CDKN2C CELF2 CEP170 CERK CFL1 CFLAR CHD1L CHD7 CIMAP1B CIRBP CITED2 CLEC11A CLIC1 COMMD3 COPS5 COQ8A CSK CTDSP1 CUX1 CYB561 CYRIB CYTH4 D2HGDH DACH1 DAD1 DDIT3 DDIT4 DENND2D DENND3 DENND4B DGKZ DLL1 DNAJB12 DNAJC5B DRC8 DUSP10 DUSP6 E2F3 EEF1A1 EGR3 ELF2 ENSA ERCC1 ERLIN1 ETV6 F3 FKBP5 FOXP2 FRAT2 FTH1 FYCO1 GADD45B GCNT1 GFI1 GGA2 GNA15 GNG7 GPBP1L1 GPR132 GSE1 GSK3B GTF2H5 H1-2 H1-5 H2AC11 H2AC12 H2BC15 H2BC17 H2BC18 H2BC21 H2BC5 H3C10 H3C11 H3C2 H4C5 HLX HMX3 HNRNPF HNRNPL HNRNPU HNRNPUL1 HOMER3 HOXA9 HSH2D HSPA8 ICOSLG ID2 IGF2BP3 INPP5A INTS6 IQSEC1 IRF2BP2 IRX3 IZUMO4 JARID2 JUNB JUND KAZALD1 KCNQ5 KDM6B KIAA2013 KIF2C KLF16 KLF9 KMT2A KMT2E LAIR1 LCP1 LGALS9 LRG1 LRRFIP1 LY86 LYRM4 LYST MAP3K4 MAT2B MBNL1 MBP MEF2C MEF2D MEIS1 METRNL MFHAS1 MICAL2 MNT MRPS18B MSL2 MUC1 MVB12B MXI1 MYCBP2 MYLIP NFE2L2 NFKBIL1 NIPBL NKD2 NMI NR3C1 NR4A2 ONECUT2 ORAI1 OSBP OSR2 PARP16 PCDHGC5 PDCD4 PDE4A PDE4DIP PFN1 PJVK PLAG1 PLAU PLEC PLEKHO1 PLPPR3 POLG PPARD PPCDC PRDM1 PRKAB2 PSMG4 PTEN PTMA PTPN14 PTPN6 PTPN7 RAD51C RAP2A RARA RASA3 RASSF1 RCC1 RCSD1 RDH10 REEP3 RET RFX2 RHOF RNASEH2B RREB1 RUNX2 S100A11 SATB2 SDHC SELPLG SEMA7A SENP6 SERTAD1 SFXN3 SH3TC1 SIRT4 SLA SLC16A3 SLC25A13 SLC39A10 SLC39A13 SLCO4A1 SMG7 SOCS2 SOCS3 SOX4 SPEN SPN SPRED2 SPRY2 SRGN SSBP4 ST3GAL1 STRBP STX10 SYNCRIP TAGLN2 TARBP1 TBC1D5 TBCC TBL1XR1 TFAP2A TFAP4 TGIF1 TMEM107 TMEM187 TNRC18 TPCN2 TPM4 TRIB1 TRIM8 TTYH3 TXN2 TXNIP UACA UBC UCK2 USP31 USPL1 VIM WDFY4 WDR74 XBP1 YWHAZ ZBTB7A ZC3H4 ZEB2 ZFP36 ZIC2 ZMYND8 ZNF516 ZNF595

Column: NIHMS708320-supplement-Supplementary_Table_1.xlsx-SE_signatures-Unnamed_2
Caption: by each factor separately (Extended Data Fig. 1d-f). These SEs significantly overlapped (Fig. 1b,c, **Supplementary Table 1**)
Genes (182): ADGRL2 AFF1 AGA ANP32A ANP32B ANXA4 ARHGAP4 ARHGEF2 ARID1A ARID1B ARID2 ARTN ATP8B4 ATXN10 AZIN1 AZU1 BAHCC1 BARX1 BCL11A BCL2 BCOR BEX1 BLM BMI1 BRD2 BTBD3 CACNA2D4 CBX4 CD70 CD83 CDK6 CDKN1B CDKN2C CELF2 CEP170 CERK CIB3 CITED2 CLIC1 CNOT6L COMMD3 COMMD8 CPEB2 CRADD CSK CTDSP1 CYRIB DACH1 DAD1 DDIT4 DENND2D DENND3 DLL1 DNAJB12 DRC8 DUSP10 DUSP6 E2F3 EEF1A1 EGR3 ELF1 ERLIN1 ETS2 ETV6 F3 FLT3 FOSB FRY GCNT1 GFI1 GNA15 GRK2 GSE1 H1-2 H1-5 H2AC12 H2AC14 H2AC20 H2AC6 H2AC7 H2BC11 H2BC17 H2BC5 H4C1 H4C12 H4C2 HAAO HLX HMX2 HNRNPF HNRNPL HNRNPU HOMER3 ICOSLG ID2 IGF2BP2 IGF2BP3 IRF2BP2 IRX3 ITGAL IZUMO4 JARID2 JUNB JUND KAZALD1 KLF16 KMT2E LAIR1 LAT2 LCP1 LMNB1 LRG1 LRRFIP1 LY86 LYST MAP3K1 MAT2B MBNL1 MBP MCRIP1 MEF2C MEF2D MEIS1 METRNL MRPS18B MUC1 MYB P2RY2 PARP8 PCDHGC5 PLEKHO1 PSMD6 PTMA PTPN6 PTPN7 RASA3 RCC1 RCSD1 REEP3 RET RMDN2 RNASEH2B RREB1 RUNX2 SATB1 SATB2 SCARB1 SELPLG SENP6 SIRPA SLC25A13 SLC39A10 SMYD3 SOCS2 SPI1 SPN SREBF1 SRGN SSBP4 STX10 TARBP1 TBC1D2B TBC1D5 TBCC TBL1XR1 TFAP2A TMPO TNRC18 TRNT1 TTYH3 UBASH3B UBC USP31 USP4 XBP1 ZBTB7A ZEB2 ZFP36 ZMIZ1 ZMYND8 ZNF516 ZNF521

Column: NIHMS708320-supplement-Supplementary_Table_1.xlsx-SE_signatures-Unnamed_3
Caption: by each factor separately (Extended Data Fig. 1d-f). These SEs significantly overlapped (Fig. 1b,c, **Supplementary Table 1**)
Genes (120): ADGRL2 AGA ANKRD13D ANXA4 APOLD1 ARHGEF2 ARTN ATP8B4 ATXN10 AZIN1 AZU1 BAHCC1 BCL11A BCL2 BCOR BEX1 BLM BMI1 BRD2 BTBD3 BUB3 CD83 CDK6 CDKN2C CEP170 CERK CITED2 CLIC1 CSK CTSG CYRIB DAD1 DENND2D DHRS9 DIAPH1 DLL1 DNAJB12 DRC8 ELF1 ERLIN1 ETS2 ETV6 F3 FLT3 GCNT1 GSE1 H1-5 H2BC11 H2BC17 H2BC5 H3C10 H4C12 H4C2 HAAO HLX HMX2 HNRNPU HOMER3 HOXA9 HSH2D ICOSLG ID2 IRF2BP2 IRF8 IRX3 JARID2 JUND KLF16 LAIR1 LMBRD1 LRRFIP1 LTB LY86 LYST MAP3K1 MAT2B MBP MCRIP1 MEF2C MEF2D MEIS1 MPO MRPL33 MS4A7 MVB12B MYB NAA38 NFKBIL1 P2RY2 PTPN6 REEP3 RET RMDN2 RNASEH2B RREB1 SATB1 SATB2 SELPLG SENP6 SIRPA SLC25A13 SLC39A10 SMYD3 SOCS2 SRGN SSBP4 STX10 TAOK3 TARBP1 TBC1D23 TBC1D5 TRAPPC9 TRNT1 UBASH3B USP31 XBP1 ZEB2 ZFP36 ZNF516 ZNF521

Column: NIHMS708320-supplement-Supplementary_Table_1.xlsx-SE_signatures-Unnamed_4
Caption: by each factor separately (Extended Data Fig. 1d-f). These SEs significantly overlapped (Fig. 1b,c, **Supplementary Table 1**)
Genes (435): ABCB10 ACAD9 ACTN4 ADAM8 ADCY9 ADGRL2 ADK ADORA2B ADRB2 AFF1 AGA AHNAK AKR7A2 ALDH2 AMD1 ANXA4 AP3D1 ARF6 ARHGAP18 ARHGAP4 ARHGDIB ARHGEF18 ARHGEF2 ARID1A ARID1B ARID2 ARL8A ARRB1 ARTN ASF1A ASPH ATP23 ATP6V1G1 ATP8B4 ATXN10 AUH AZIN1 AZU1 BAHCC1 BARX1 BAZ2B BCL11A BCL2 BCL2A1 BCOR BEX1 BLM BMI1 BPNT2 BRD2 BSG BTBD3 CACNA2D4 CALM1 CAP1 CAPG CBX3 CBX4 CCDC12 CCDC57 CD70 CD83 CDC42EP3 CDK6 CDKN1A CDKN1B CDKN2C CELF2 CEP170 CERK CFLAR CHD7 CHI3L1 CHST11 CHST13 CISH CITED2 CLEC11A CLIC1 CMIP CNOT6L COMMD3 COMMD7 COMMD8 CPEB2 CPQ CRADD CSK CSTF3 CTDSP1 CTSG CXXC5 CYRIB CYTH4 DACH1 DAD1 DARS1 DDIT3 DDIT4 DEDD2 DENND2D DENND3 DENND4A DGKZ DHRS9 DLL1 DNAJC1 DPYSL2 DRC10 DRC8 DTNBP1 DUSP10 DUSP6 DUSP7 ECHDC1 EEF1A1 ELF1 EPB41L3 ERLIN1 ERP29 ESYT2 ETS2 ETV6 EVI2B EVL EXOC8 F3 FAM20C FAM78A FARSA FASN FES FGD4 FLI1 FLT3 FOSB FOSL2 FOXP1 FOXP2 FRAT1 FRY FTO FUT4 FYCO1 G6PC3 GAB2 GADD45B GALNT2 GAS7 GATAD2A GCNT1 GET1 GFI1 GIT1 GLIPR1 GMFG GNA15 GNAQ GNG7 GOLPH3 GPCPD1 GPR183 GPRC5C GRK2 GSE1 GSN H2AC14 H2BC15 H2BC21 H3C11 H3C12 H4C2 H4C5 H4C9 HAAO HCFC1 HCST HDAC4 HDGF HIP1 HLA-E HLX HMGN4 HMX2 HNRNPF HNRNPL HNRNPU HOMER3 HOXA10 HSH2D HUS1 ICOSLG ID2 IFNAR2 IFNGR1 IGF2BP2 IGF2BP3 IGF2R IL12A INPP5A INPP5D IQSEC1 IRAK3 IRF2BP2 IRX3 ITGA5 ITGAL IZUMO4 JARID2 JMJD1C JUNB JUND KAZALD1 KCNQ3 KIF21B KLF16 LAIR1 LAT2 LCP1 LLPH LMNA LMNB1 LMO2 LRG1 LRRC27 LRRFIP1 LTB LY86 LYST MACROD1 MAP1LC3B2 MAP3K1 MAP3K5 MAT2B MBNL1 MBP MCFD2 MCRIP1 MEF2C MEF2D MEIS1 MEIS2 METRNL MICAL2 MIDN MRPL33 MRPS18B MRPS23 MS4A7 MVB12B MXI1 MYB MYH9 NAA15 NAA38 NACC2 NCAM2 NCK2 NCOR2 NDUFAF3 NDUFS5 NFIC NFKBIL1 NIPBL NKD2 NLRP3 NRROS NUDT16L1 NUDT7 ORAI1 P2RX4 P2RX7 P2RY2 PAG1 PARP8 PBX3 PCDHGC5 PDCD4 PDE4A PDLIM1 PDLIM7 PEX14 PGAM1 PHF10 PHIP PIK3AP1 PITPNC1 PLA2G4A PLCG2 PLEC PLEKHO1 PLXNC1 PLXND1 PNRC1 POLR3F PPCDC PPP1R18 PRAM1 PREX1 PRKCB PRKCD PSMD6 PTEN PTGES3 PTK2B PTMA PTPN14 PTPN3 PTPRC PXK PYGL QKI RAB11FIP1 RAB27A RANBP9 RAP2A RARA RASA3 RASSF2 RBM38 RBPJ RCC1 RCSD1 REEP3 RET RFX2 RILPL2 RNASEH2B RNF220 RNF24 RNF34 RNFT2 RNLS RPL10A RPS15A RPS6KA1 RPS6KB1 RREB1 RUNX1 RUNX2 S100A11 SAMSN1 SATB1 SATB2 SBNO2 SCAF11 SCAMP4 SCARB1 SELPLG SEMA7A SENP6 SERTAD2 SGSM3 SH2B3 SH3BGRL3 SH3BP2 SIK1 SIRPA SKI SLA SLC25A13 SLC25A19 SLC27A3 SLC2A3 SLC30A1 SLC38A2 SLC39A10 SMYD3 SOCS1 SOCS2 SOCS3 SPEN SPI1 SPN SREBF1 SRGN SSBP4 SSH1 ST3GAL1 STING1 STX10 SYNCRIP TAOK3 TARBP1 TBC1D14 TBC1D23 TBC1D2B TBC1D5 TBCC TBL1XR1 TFAP2A TFB2M TFEB THSD7A TMEM121B TMPO TNFAIP3 TNFRSF1A TNFSF9 TNPO1 TNRC18 TPD52 TPP1 TRERF1 TRIM27 TRIM8 TRNT1 TTYH3 TXLNB TXNIP UBASH3B UBC UBTF UCK2 UNK USP22 USP31 USP32 USP4 WBP4 WDFY4 WNK1 WTAP XBP1 ZBTB7A ZC3H12C ZEB2 ZFP36 ZIC2 ZKSCAN3 ZMIZ1 ZNF516 ZNF521 ZNF592 ZNRF1

Column: NIHMS708320-supplement-Supplementary_Table_1.xlsx-SE_signatures-Unnamed_5
Caption: by each factor separately (Extended Data Fig. 1d-f). These SEs significantly overlapped (Fig. 1b,c, **Supplementary Table 1**)
Genes (437): AAK1 ABCB10 ACAD9 ACTN4 ADCY9 ADGRL2 ADK ADRB2 AFF1 AGA AHNAK AKR7A2 ALDH1A3 ALDH2 ANKRD13A ANKRD28 ANKS1A ANXA4 ARF6 ARHGAP4 ARHGDIB ARHGEF18 ARHGEF2 ARID1A ARID1B ARID2 ARL8A ARRB1 ARTN ASF1A ASPH ATG16L1 ATP23 ATP6V1G1 ATP8B4 ATXN1 ATXN10 AZIN1 AZU1 BAHCC1 BARX1 BAZ2B BCL11A BCL2 BCOR BEX1 BLM BMI1 BMP2 BPI BPNT2 BRD2 BSG BTBD3 BUB3 CACNA2D4 CALM1 CAMKK2 CAP1 CAPG CBX3 CBX4 CCDC12 CCDC57 CCR1 CD70 CD83 CDC42EP3 CDK6 CDKN1A CDKN1B CDKN2C CELF2 CEP170 CERK CHD7 CHI3L1 CHST11 CHST13 CIB3 CISH CITED2 CLEC11A CLEC16A CLIC1 CMIP CNOT6L CNTRL COMMD10 COMMD3 COMMD7 COMMD8 COQ2 CPEB2 CPQ CRADD CRISPLD1 CSK CTDSP1 CTSG CXCR4 CXXC5 CYP26B1 CYRIB CYTH4 DACH1 DAD1 DARS1 DAZAP2 DDIT4 DENND2D DENND3 DENND4A DGKZ DHRS9 DIAPH1 DIP2B DIRAS1 DLEU7 DLL1 DNAJC1 DNAJC5B DOCK10 DOT1L DPYSL2 DRC8 DTNBP1 DUSP10 DUSP6 ECHDC1 EEF1A1 ELF2 EMC8 EPB41L3 ERCC1 ERF ERLIN1 ERP29 ESYT2 ETS2 ETV6 EVL EXOC8 F3 FAM78A FANK1 FARSA FASN FGD4 FLI1 FLNB FLT3 FOSL2 FOXP1 FRY FUT4 FYCO1 GAB2 GADD45B GAS7 GCNT1 GET1 GFI1 GIT1 GLIPR1 GNA15 GNAQ GOLPH3 GPR183 GPRC5C GRK2 GSE1 GSN H1-5 H2AC14 H2AC7 H2BC5 H3C12 H4C12 H4C2 H4C9 HAAO HDAC4 HDGF HIP1 HLX HMX2 HNRNPF HNRNPL HNRNPU HOMER3 HOXA10 HRH2 HUS1 ICOSLG ID2 IFNAR2 IFNGR1 IGF2BP2 IGF2BP3 IGF2R IL12A INPP5A INPP5D IQSEC1 IRAK3 IRF1 IRF2BP2 IRF8 IRS2 IRX3 ITGA5 ITGAL IZUMO4 JARID2 JMJD1C JUNB JUND KCNQ3 KIF21B KLF16 KLLN LAIR1 LAT2 LCP1 LLPH LMBRD1 LMNB1 LMO2 LRRC27 LRRFIP1 LST1 LY86 LYST MACROD1 MAP1LC3B2 MAP3K1 MAP3K5 MAT2B MBNL1 MBP MCFD2 MCRIP1 MED13L MEF2C MEF2D MEIS1 MEIS2 METRNL MFHAS1 MICAL2 MPO MRPL33 MRPS23 MS4A7 MUC1 MVB12B MYB MYH9 MYO1F NAA38 NACC2 NCAM2 NCK2 NCOA3 NCOR2 NDUFAF3 NDUFS5 NFKBIL1 NIPBL NKD2 NLRP3 NR3C1 NRROS NUDT7 ONECUT2 ORAI1 OTULINL P2RX7 P2RY2 PAG1 PARP8 PBX3 PDCD4 PDE4A PDLIM1 PDLIM7 PEX14 PGAM1 PHACTR3 PHF10 PHIP PIK3AP1 PITPNC1 PLAC8 PLAU PLCG2 PLEC PLEKHO1 PLXNC1 PLXND1 POLR3F PPARD PPCDC PPFIBP1 PRAM1 PREX1 PRKCB PRKCD PRTN3 PSMD6 PSMG1 PTCD2 PTGER4 PTGES3 PTK2B PTMA PTPN14 PTPN3 PTPRC PXK PYGL RAB27A RAB8A RANBP9 RAP2A RASA3 RASSF2 RBM38 RBPJ RCC1 RCSD1 REEP3 RET RFX2 RILPL2 RNASEH2B RNF220 RNF24 RNFT2 RNLS RP9 RPL10A RPS15A RREB1 RUNX1 RUNX2 RXRA SATB1 SATB2 SCAF11 SCARB1 SELPLG SENP6 SERTAD2 SGSM3 SH2B3 SH3KBP1 SIK1 SIRPA SLA SLC15A4 SLC25A13 SLC25A19 SLC27A3 SLC38A2 SLC39A10 SMAD3 SMYD3 SOCS1 SOCS2 SPEN SPI1 SPN SREBF1 SRGN SSBP4 SSH1 ST3GAL1 STING1 STX10 SYNPO2 TAOK3 TARBP1 TBC1D14 TBC1D23 TBC1D2B TBC1D5 TBCC TBL1XR1 TFAP2A TFB1M TFB2M TFEB THSD7A TMEM121B TNFAIP3 TNPO1 TNRC18 TPD52 TRAPPC9 TRERF1 TRIM13 TRIM27 TRIM8 TRNT1 TTYH3 TXLNB TXNIP UBASH3B UBC UBTF UCK2 USP22 USP31 USP32 USP4 VAC14 VEGFA WBP4 WNK1 XBP1 ZBTB33 ZBTB7A ZC3H12C ZDHHC21 ZEB2 ZFP36 ZIC2 ZMIZ1 ZNF438 ZNF516 ZNF521 ZNF592 ZNF595 ZNRF1 ZSCAN31

Column: NIHMS708320-supplement-Supplementary_Table_1.xlsx-SE_signatures-Unnamed_6
Caption: by each factor separately (Extended Data Fig. 1d-f). These SEs significantly overlapped (Fig. 1b,c, **Supplementary Table 1**)
Genes (241): ACTN4 ADAM8 ADGRL2 ADK AFF1 AGA AHNAK ANXA4 APOLD1 ARHGAP4 ARHGEF2 ARID1A ARID1B ARID2 ARTN ASPH ATP23 ATP6V1G1 ATP8B4 ATXN10 AZIN1 BAHCC1 BARX1 BAZ2B BCL11A BCL2 BCOR BLM BMI1 BPNT2 BRD2 BTBD3 CALM1 CALR CAP1 CBX4 CD70 CD83 CDK6 CDKN1A CDKN2C CELF2 CEP170 CERK CHST11 CHST13 CIMAP1B CISH CITED2 CLEC11A CLIC1 CPEB2 CRADD CSK CTDSP1 CTSG CXXC5 CYRIB CYTH4 DACH1 DAD1 DDIT4 DENND2D DENND3 DGKZ DLL1 DRC8 DTNBP1 DUSP10 DUSP6 EEF1A1 ELF1 ENSA ERLIN1 ESYT2 ETV6 F3 FAM78A FES FLI1 FLT3 FUT4 FYCO1 GADD45B GATAD2A GFI1 GNA15 GNG7 GPR183 GRK2 GSE1 H2BC21 H4C11 H4C13 H4C2 H4C5 H4C9 HAAO HCST HLX HMX2 HNRNPF HNRNPL HNRNPU HOMER3 HOXA10 HSH2D ICOSLG ID2 IGF2BP2 IGF2BP3 IGF2R INPP5A INPP5D IRAK1 IRAK3 IRF2BP2 IRX3 ITGAL IZUMO4 JARID2 JMJD1C JUNB JUND KCNN4 KLF16 LAIR1 LAT2 LCP1 LMNB1 LMO2 LRRC27 LY86 LYST MACROD1 MAP3K1 MAP3K5 MAT2B MBNL1 MBP MEF2C MEF2D MEIS1 METRNL MIDN MRPL33 MS4A14 MYB NAA15 NAA38 NCOR2 NDUFS2 NIPBL P2RX4 P2RY2 PBX3 PCDHGC5 PDCD4 PDCD6 PDE4A PFN1 PGAM1 PGLS PHF10 PIK3AP1 PLCG2 PLEC PLEKHO1 PPCDC PPP1R27 PRKCD PRTN3 PSMG1 PTGES3 PTMA PTPN7 RASA3 RASSF2 RCC1 RCSD1 REEP3 RET RILPL2 RNASEH2B RNFT2 RPS6KB1 RREB1 RUNX1 RUNX2 SATB1 SATB2 SCAMP4 SCARB1 SELPLG SENP6 SERTAD2 SH3BGRL3 SIRPA SLA SLC16A3 SLC25A13 SLC39A10 SMYD3 SOCS2 SPEN SPI1 SREBF1 SRGN SSBP4 SSH1 STING1 STX10 TAOK3 TARBP1 TBC1D2B TBC1D5 TBCC TFEB TIFAB TNF TNPO1 TNRC18 TPCN1 TRIM8 TTYH3 TXN2 TXNIP UBASH3B UBC USP31 USP4 WNK1 XBP1 ZBTB7A ZC3H12C ZEB2 ZFP36 ZIC2 ZMIZ1 ZNF516 ZNF521
